Source: Rummagene, which extracts columns of genes from supplementary tables. Genes are given as human symbols even where the study used another organism, and not in the table's order.

Genes (5): ATP5PF F2 F3 F5 F7
Column: pharmaceuticals-16-00372.nxml--Formulation_Code
Caption: less than 2 h and tended to sink to the bottom of the vessel (**Table 4**)  Physical parameters and floating time of 3D-printed tablets (n = 5)F1F2F3F4F5F6F7

Paper: PMC10056888
